Gene lists read by software from the paper's tables and supplementary files (Rummagene). Names were converted to human gene symbols, whatever the organism studied; row order is not kept.

Genes (13): OR4K2, PTPRM, ZSCAN26, HSD17B8, SYNE2, GRIA4, PCLO, RB1, CXCL13, ZFPM2, TP53, DNAH7, ZMYM4
Column: gb-2010-11-8-r82.nxml--Ensembl_gene_ID
Caption: which 4 were subsequently validated to be somatic tumor mutations by Sanger sequencing (Table **1**)  Predicted protein coding somatic changes within the initial and the drug resistant recurrent tumorENSG00000197062ENSG00000169946ENSG00000139687ENSG00000141510ENSG00000146463ENSG00000118997ENSG00000156234ENSG00000204228ENSG00000186472ENSG00000152578ENSG00000165762ENSG00000054654ENSG00000173482

Genes (418): HMX3, ASB9, SLC12A2, SRPRB, PEX7, C2CD5, KCTD1, FKBP9, ARL5A, RIPPLY3, SLC9D1, NANS, NAPG, TTC39B, CCDC160, LRRC39, FLVCR2, CRYM, EXOC5, DCTPP1, AQP5, UAP1, FIBCD1, ZDHHC8, RORC, SLC44A4, HOXB13, LRPAP1, COQ7, PFKP, SNAP29, CCL28, GFRA1, SLC35C1, RPS23, ENTPD2, RASEF, MARK4, CRIP2, UNC93A, PPP1R1B, F2RL2, RPL10L, SPATA32, KRTDAP, MYL6, MUC5B, WFDC12, AGR2, ZNF384, SRPK3, CAMP, DOK1, AZGP1, TAF4B, LFNG, SELENOS, BICRA, HNRNPC, JAK1, RUSC1, BTBD6, KIAA0586, FBXO11, NXPE4, ERN2, LHFPL7, SLC45A3, CYB561, WDR31, SLFN13, TBC1D5, CRISP3, ATP2C2, FOLH1, PRDX4, CANT1, SVOPL, ADAM15, PMM2, ARSB, SERPINB3, PLPP2, LRRC8E, SLC13A2, PCNP, AGFG2, RET, GCNT3, TOR1B, FAM177B, PPP3CB, LMOD3, PPWD1, MRAP2, S100A16, SAA1, SAA4, SF3A1, TMPRSS2, NXPE1, ACP6, MGST2, CIB1, SPACA4, NEURL4, PPIL4, CDH26, NXPE2, SELENOW, SLC35A1, ORMDL2, NRTN, PLP2, GALNT6, FBLN7, TLCD2, ADRB1, CLGN, COCH, ITFG2, CCDC66, CSTB, LYPD5, PRPSAP1, LONRF3, VSTM5, CGNL1, MFSD6, AKT1, PRR4, PLAAT1, ITIH6, S100A6, GPRC5D, SAA2, SLC4A8, OXGR1, GOLM1, YLPM1, SLC35A2, GPHRA, DNAJC22, BLMH, MORN3, SDHAF4, LRRC57, DSN1, WBP4, HEPACAM2, HEPHL1, C9orf152, FAM221B, GALNT12, EIF2AK1, TAB1, HHIPL2, YIPF6, NEMF, RNF113B, ZNF764, PAPSS2, SLC60A1, RMP64, TRPM4, LDLRAD1, PPP2R5E, GNE, COG7, CPD, SIM2, ALX1, CHRM3, SLC5A1, LEO1, GALNT5, NCMAP, MOB2, PBDC1, SLC31A1, HOMER2, APOF, CCNP, HMOX2, B3GNT3, VWA3B, CORO2A, HOXB5, CEP120, FUT6, KCTD17, SPCS2, KCNN4, OPRK1, AQP2, BPIFA2, SYNGR4, OR51E2, CHRNA7, MYO1D, KRT20, THEM5, TMEM213, HID1, S100A7, WBP11, MUC19, SIX2, SQOR, SLC15A2, CBR3, DMRTA1, CTDSPL, CA7, TFF1, ARFIP2, SLC26A5, SGSM2, FUT2, RGN, PPP4C, SMAD2, ACBD3, TMEM87A, DCTN5, KRTAP5-2, VPS51, AP3S2, ZDHHC4, ITLN1, TNFRSF10A, CDR2, CBR1, EFL1, SLC2A12, KLHL28, S100A13, NET1, SDCBP2, PPIP5K2, WFDC5, GLB1L3, PRPF38B, PDLIM5, PITX1, SPRR2G, DZIP1, ST3GAL4, CUEDC1, RNF128, DDHD1, LMX1A, MBD1, ASIC2, CCDC82, SLC67A1, PKD1L1, WNK4, HNRNPH3, SAXO2, QSOX1, ALG1, WDR55, TF, ATP6V1E1, TRPV4, SFI1, PKIB, LRRIQ4, POLK, CREB3L4, ATP1B1, GP2, BSPRY, HYKK, HOXB9, PARM1, ST8SIA6, TMC5, PIGM, ACSL3, B3GNT6, TMED3, DIMT1, ZG16B, S100A1, LRRC31, ATG16L1, TSPAN13, GUCY1A2, SACK1E, EPHB3, ARFGEF3, CLDN10, FAM3D, CPSF7, RNF183, HOXB2, DACT2, NUDT8, EDC4, JPT2, ETNK1, HNRNPF, MIA3, TENT2, MFSD6L, ZFYVE26, BOLA1, KNOP1, PDZD11, TRIM68, RBBP8, PRR15L, RETREG3, ITPRID1, ZFP82, GALNT7, GPT2, NWD1, PIGC, PLA2G4D, F2R, ZNF655, S100A14, CFAP20DC, IL17RB, BLVRA, TFF3, C6orf141, AGTR1, EP400, B3GALT5, PAX9, CYP3A5, EMC3, SPTSSB, CALML5, EMP2, GDPGP1, BAMBI, MISP3, PGM3, SHISA3, MLPH, FUT3, CAPN9, LURAP1L, SPDEF, TBX10, TYRP1, SLC2A10, C9orf50, MYDGF, BPIFB6, CREB3L1, VPS26A, ATXN7L2, CACNA1D, PAQR4, BCL2L13, CEACAM1, CHMP4C, CHST6, PM20D2, RDH13, TEX101, KRT6C, MS4A8, CAPN8, MAPK1IP1L, TMEM62, OTUD4, PDXDC1, DLG3, KRT6B, TRIQK, NOXO1, SMAD4, TMC7, MUC2, S100A7A, POLI, FAM3B, NCKAP5L, AEBP2, ACSS3, TLNRD1, CPB1, HPX, SSTR5, KLK11, CA8, PITRM1, SOSTDC1, CEACAM5, PABPC1, RPN1, ENTPD8, TMEM260, FOXA3, BPIFB2, GJB7, ILDR1, ATP9B, ST6GALNAC1, TCN1, MCMDC2, CHORDC1, HOXB8, MCF2L, FEZF1, NKX3-1, ZNF774, MTPN, LCMT2, TTLL6, PRR12
Column: gb-2010-11-8-r82-S2.xls-Skin_vs_Blood_and_Compendium-Ensembl_Gene_ID
Caption: metastatic skin nodule and was subjected to both WTSS and genomic sequencing. There were 1,**2**  Additional file 2Supplementary expression data for identification of differentially expressed genes  Click here for file

Genes (416): TTC39B, PLA2G4D, KRT20, CRISP3, VWA3B, SQOR, ALX1, CUEDC1, KLHL28, SLC60A1, BLVRA, LRRC57, ENTPD8, MYDGF, BPIFA2, TMEM260, KRTDAP, DIMT1, SFI1, VSTM5, WBP4, SLC15A2, MFSD6, TF, GNE, DZIP1, KLK11, SAA1, ST8SIA6, SMAD4, CKMT1A, LMOD3, DNAJC22, ATP9B, CHMP4C, PRR12, GPHRA, FCGBP, SLC13A2, TMC5, FOLH1, B3GNT6, CDR2, SRPK3, TMC7, AZGP1, THEM5, FAM177B, ATG16L1, F2R, PPP1R1B, SLC12A2, ZDHHC8, ARFIP2, SSTR5, PAX9, GPT2, MAPK1IP1L, PIGC, HOXB8, SF3A1, CA8, PRDX4, ASIC2, EMP2, CFAP20DC, PIGM, PDXDC1, GDPGP1, S100A7, S100A16, NANS, CCNP, RNF128, TMPRSS2, LDLRAD1, NET1, SMAD2, HOXB13, RRM2, AQP2, ASB9, SGSM2, SELENOW, ADRB1, TMED3, PLPP2, CAPN8, TCN1, SPTSSB, HNRNPF, MRPS17, TAF4B, FEZF1, NKX3-1, SLC44A4, AEBP2, SDCBP2, PAGR1, ARFGEF3, LRRIQ4, SIM2, HMOX2, HID1, PPP3CB, TLNRD1, MUC2, FOXA3, RASEF, WFDC5, MIA3, PDZD11, ARL5A, LRRC31, LRRC8E, SLC35A2, FKBP9, GALNT6, RDH13, LRPAP1, OR51E2, SLC5A1, TAB1, SVOPL, BTBD6, MAGIX, YIPF6, KCNN4, ZNF384, GUCY1A2, HEPACAM2, PPP2R5E, CHMP1B, ST6GALNAC1, NWD1, SNAP29, ENTPD2, RPN1, GOLM1, MYL6, SAA2, BPIFB6, KCTD1, SLC9D1, PKD1L1, RBBP8, ILDR1, B3GALT5, OTUD4, UNC93A, SLFN13, RIPPLY3, JPT2, TMEM87A, SRPRB, ZNF774, AKT1, ACSL3, COCH, CCL28, SYNGR4, HEPHL1, TBC1D5, FUT2, HOXB5, ANKRD34A, HNRNPC, HMX3, S100A13, RNF113B, ARSB, TNFRSF10A, MCF2L, TYRP1, ETNK1, PMM2, GALNT7, MS4A8, CHORDC1, SACK1E, RORC, SLC5A8, SLC31A1, LCMT2, POLK, KIAA0586, NCKAP5L, CLGN, EP400, YLPM1, TMEM213, LMX1A, C2CD5, MCMDC2, ATP1B1, BSPRY, RUSC1, MTPN, FUT6, SIX2, AGTR1, GFRA1, SLC35A1, PITRM1, MORN3, QSOX1, MLPH, SOSTDC1, FBXO11, EDC4, S100A6, MFSD6L, SERPINB4, PRPSAP1, DLG3, CAMP, PKIB, WFDC12, SLC45A3, BOLA1, GCNT3, CANT1, DMRTA1, CEP120, DOK1, EIF2AK1, ZFP82, SDHAF4, SAA4, APOF, TRIQK, TLCD2, SLC35C1, HOMER2, DCTN5, SPDEF, TRIM68, COQ7, DDHD1, PGM3, S100A14, CRIP2, BAMBI, OXGR1, RMP64, PRR4, LURAP1L, TBX10, SLC4A8, HNRNPH3, LEO1, CCDC66, ZFYVE26, FBLN7, CPD, CYP3A5, TENT2, CCDC82, TTLL6, C9orf152, F2RL2, KRTAP5-2, GALNT12, RET, TMEM62, CHRM3, CPB1, ST3GAL4, MUC19, AGFG2, NEMF, KCTD17, PCNP, KNOP1, ZNF655, C6orf141, CHST6, TFF1, ITLN1, DSN1, CGNL1, SLC67A1, CHRNA7, PITX1, CSTB, CBR3, CEACAM1, WDR31, MGST2, KRT6C, EPHB3, GP2, ACP6, SHISA3, FUT3, CALML5, AGR2, VPS26A, PEX7, FAM3B, SPACA4, HPX, TFF3, DACT2, CREB3L1, PAPSS2, WBP11, ITPRID1, B3GNT3, GLB1L3, ATXN7L2, LFNG, MYO1D, CDH26, TEX101, BLMH, EXOC5, TRPM4, ORMDL2, TSPAN13, PPP4C, PPIL4, HOXB9, CYB561, TRPV4, RPL10L, NCMAP, TOR1B, SPRR2G, UAP1, AQP5, MARK4, ZNF764, SLC2A10, PM20D2, PABPC1, OPRK1, FIBCD1, CLDN10, CREB3L4, AP3S2, GJB7, PRR15L, RPS23, ALG1, NOXO1, FAM3D, ERN2, POLI, ITIH6, NXPE4, ATP6V1E1, CACNA1D, PPWD1, LHFPL7, PRPF38B, PAQR4, HHIPL2, CEACAM5, LRRC39, PLAAT1, MRAP2, CBR1, SLC26A5, MUC5B, ACBD3, IL17RB, PFKP, PDLIM5, SAXO2, CIB1, S100A1, PLP2, FLVCR2, NXPE1, PBDC1, NRTN, COG7, SLC2A12, NAPG, CKMT1B, PPIP5K2, JAK1, ZDHHC4, FAM221B, RETREG3, GALNT5, CRYM, RNF183, BICRA, CTDSPL, ADAM15, GPRC5D, LONRF3, WDR55, ACSS3, S100A7A, SPCS2, NUDT8, CAPN9, ATP2C2, BPIFB2, CORO2A, WNK4, C9orf50, KRT6B, SPATA32, HOXB2, RGN, CA7, EMC3, LYPD5, ITFG2, BCL2L13, NXPE2, MBD1
Column: gb-2010-11-8-r82-S2.xls-Skin_vs_Blood_and_Compendium-Gene_Name

Paper: PMC2945784
